Paper: PMC6607019
Source: Rummagene, which extracts columns of genes from supplementary tables. Genes are given as human symbols even where the study used another organism, and not in the table's order.

Column: ART-71-133-s001.docx-0-Gene_symbol
Caption: described above. The gating strategy for flow cytometric analysis and FACS is shown in **Supplementary Figure 1**  Click here for additional data file
Genes (12): CCND1, CCNE1, CDC20, CDK4, CDK6, CDKN1A, CDKN2A, CDKN2D, E2F1, IFNAR1, IL6R, YWHAZ
